Source: Rummagene, which extracts columns of genes from supplementary tables. Genes are given as human symbols even where the study used another organism, and not in the table's order.

Genes (13): PPARG, RUNX2, SP7, COL2A1, COL10A1, IHH, SOX9, IBSP, COL1A1, ALPL, ACAN, GAPDH, RUNX3
Column: sj-docx-1-tej-10.1177_20417314231177136.docx-0-Gene
Caption: sj-docx-1-tej-10.1177_20417314231177136 – Supplemental material for SP7 gene silencing dampens bone marrow stromal cell hypertrophy, but it also dampens chondrogenesis  Click here for additional data file

Paper: PMC10288420
